Paper: PMC8047657 (part 1 of 2)
Source: Rummagene, which extracts columns of genes from supplementary tables. Genes are given as human symbols even where the study used another organism, and not in the table's order.

Column: ao0c05513_si_002.xlsx-Table_S1-Unnamed_6
Caption: ao0c05513_si_002.xlsx
Genes (1353): AARS2, AASDHPPT, ABCE1, ABCF1, ABCF2, ABHD14A, ABHD15, ABHD2, ABL2, ABR, ABRAXAS2, ACAD9, ACADM, ACBD6, ACO1, ACTMAP, ADAMTS13, ADARB1, ADCY9, ADGRA3, ADH1A, ADRM1, AFF3, AGAP1, AGGF1, AGO1, AGPAT1, AGPAT5, AGTRAP, AHCTF1, AIMP1, AIMP2, AK1, AK2, AKAP13, AKIRIN2, AKNAD1, ALDH4A1, ALG5, ALG8, ALG9, ALKBH3, ALKBH4, ALS2, AMMECR1, AMZ2, ANAPC16, ANGEL2, ANK3, ANKH, ANKIB1, ANKLE2, ANKRA2, ANKRD17, ANKRD28, ANKRD40, ANKRD49, ANKS1A, ANKS6, ANO5, ANP32A, ANTXR1, ANXA4, AP2M1, AP4E1, AP5M1, APBA2, APOBEC3D, APOLD1, APPBP2, APTX, ARHGAP35, ARL1, ARL16, ARL6IP4, ARMC8, ARMH3, ARNT2, ARRDC4, ARV1, ASAP1, ASCC3, ASF1A, ASF1B, ASPM, ASRGL1, ATF3, ATF5, ATG2B, ATG4B, ATL3, ATM, ATP10D, ATP6V0A2, ATP6V0D1, ATP6V1C1, ATP7A, ATP8A1, ATP9A, ATPAF1, ATR, AVEN, AVPR1B, B3GALT6, B3GLCT, B4GALNT1, BABAM2, BAG1, BAG5, BAZ1A, BCAS1, BCOR, BCS1L, BECN1, BEND3, BEND7, BEX1, BGN, BLTP3B, BLZF1, BMPR2, BOD1L1, BOLA1, BORCS8, BPNT1, BPTF, BRAP, BRCA1, BRCC3, BRD10, BRI3BP, BTBD7, BTRC, C11orf58, C12orf43, C15orf40, C17orf100, C19orf12, C19orf25, C21orf91, C2orf68, C4BPB, C6orf120, C6orf62, CA12, CA8, CAAP1, CACHD1, CACNA2D2, CADM1, CAMSAP2, CAP2, CAPN12, CAV1, CBR1, CBX2, CBY1, CCDC138, CCDC18, CCDC51, CCDC6, CCDC8, CCDC85B, CCDC88A, CCDC97, CCN2, CD164L2, CD300LF, CD58, CD80, CDC123, CDC16, CDC42BPA, CDC42EP4, CDC45, CDK12, CDK19, CDK4, CDK6, CDKL2, CEBPA, CEMIP2, CEP104, CEP128, CEP192, CEP350, CEP41, CEP63, CEP68, CEP76, CERK, CERT1, CETN3, CFAP119, CFAP300, CFAP65, CHAC2, CHAF1A, CHD6, CHD9, CHLSN, CHMP6, CHTF8, CHTOP, CIAO1, CIAPIN1, CILK1, CIMAP1D, CISD1, CLGN, CLN5, CLP1, CNDP2, CNOT11, CNOT3, CNPY2, CNTNAP2, COA3, COBLL1, COG2, COL9A1, COPS7A, COQ2, COQ5, COQ9, CORO2A, COX18, CPA4, CPD, CPLANE1, CPSF2, CPSF3, CPSF6, CPT2, CREB3L2, CREBBP, CREBZF, CRNKL1, CRTC3, CRYZL1, CSTF3, CTBP2, CTDP1, CTDSP2, CTNS, CTR9, CTSV, CTTNBP2, CUL1, CUL4A, CUTC, CXXC4, CYB561, CYP24A1, CYP2R1, CYSLTR1, DAG1, DARS2, DCAF10, DCAF16, DCBLD2, DCDC2, DCLRE1A, DCLRE1B, DCP1B, DDHD1, DDX18, DDX28, DDX31, DDX3X, DEDD, DENND10, DENR, DERL1, DET1, DGCR6, DGKE, DHRS12, DHRS7B, DHX32, DHX57, DIDO1, DIP2C, DIPK1A, DISP1, DIXDC1, DLK1, DMXL1, DNAAF9, DNAJA1, DNAJA3, DNAJB1, DNAJB12, DNAJB6, DNAJC10, DNAJC11, DNAJC12, DNAJC14, DNAJC19, DNAJC8, DNTTIP2, DOCK5, DOK5, DOLK, DTD2, DTNBP1, DUS2, DUS3L, DUS4L, DUSP28, DYRK2, E2F5, E2F7, E2F8, EBAG9, EBF3, EBNA1BP2, EDA, EDEM3, EEF1AKMT1, EFCAB11, EHBP1, EID2, EIF2AK4, EIF4ENIF1, EIF4G3, EIF5, EIF5B, ELF1, ELK4, ELP3, ELP6, EMC10, EMC8, EML1, EMP2, ENOX1, ENSA, EP300, EPHA3, EPHA7, ERBIN, ERCC4, ERI2, ERICH1, ERLEC1, ERLIN2, ERVMER34-1, ESCO2, ESF1, ESYT2, ETAA1, ETV1, ETV3, EXO5, EXOC2, EXOC7, EXOSC2, FAABTP, FAAP20, FADD, FAF2, FAHD1, FAM111B, FAM114A2, FAM120A, FAM120AOS, FAM120B, FAM13B, FAM169A, FAM184A, FAM32A, FAM50B, FAM53A, FAN1, FANCF, FARS2, FARSB, FASTKD2, FAT4, FAXC, FBXL17, FBXL7, FBXO38, FBXO8, FEM1A, FER1L6, FERRY3, FHIP2A, FHOD3, FIBP, FJX1, FKBP15, FKBP5, FKBP7, FKTN, FLAD1, FLCN, FNIP1, FOXK2, FOXN3, FOXP1, FPR2, FRAT2, FTSJ1, FUT8, FXN, FYCO1, GADD45B, GALE, GALNS, GALNT1, GALNT14, GALNT18, GALNT6, GAPVD1, GATAD2A, GATB, GCHFR, GEMIN5, GEMIN6, GEMIN7, GET3, GFOD2, GGA2, GGCX, GGPS1, GHR, GINS1, GIT2, GJA8, GLG1, GLI2, GLUL, GLYAT, GNA11, GNA12, GNA13, GNAI2, GNAZ, GNB5, GNE, GNL3L, GNPAT, GNPTAB, GOLGA1, GOLGA5, GON7, GOPC, GORAB, GORASP1, GOSR1, GOSR2, GPANK1, GPATCH4, GPATCH8, GPN1, GPR17, GPR68, GPS2, GRK7, GRPEL1, GRPEL2, GSE1, GSPT1, GSTCD, GTF2E1, GTF2H1, GTF3C2, GTSE1, GUCY1A1, H1-2, H2BC11, H2BC13, H2BC18, H2BC21, H3C10, HAUS6, HAUS7, HDDC3, HDLBP, HEATR5A, HERC4, HEXIM2, HFE, HHATL, HIKESHI, HINFP, HIPK1, HIPK2, HIVEP1, HMGA2, HMGCR, HMGCS1, HMGN2, HMOX2, HNRNPAB, HNRNPU, HOMER1, HOMEZ, HOXA11, HOXB6, HPS3, HPS6, HS6ST2, HSF2, HSPA13, HSPA14, HSPA4, HSPA5, HTR2A, HTRA2, HYLS1, ICE1, ICE2, ICMT, IFNAR1, IFT22, IFT27, IFT38, IFT43, IFT46, IFT54, IFT74, IFT88, IFTAP, IGFBP5, IGSF3, IKBIP, IMP3, INO80E, INPP4A, INPP5A, INSIG1, INSIG2, INTS14, INTS2, INTS7, INTS9, IP6K2, IPO8, IQCE, IREB2, ISCA2, ITPA, ITPRIPL2, JADE1, JADE2, JAGN1, JOSD1, JPH1, KAT6A, KCNAB1, KCNH7, KCNK2, KCTD20, KCTD8, KDSR, KHDC4, KIAA0586, KIAA0930, KIAA1586, KIF11, KIF16B, KIF26A, KIF4A, KIFBP, KLC1, KLF3, KLHL42, KMT2A, KMT5B, KPNA1, KRI1, KRIT1, KRT81, KRTAP10-11, L3HYPDH, LACTB2, LAMC1, LAMTOR1, LARP4, LCLAT1, LCMT2, LETM1, LGALS3BP, LHFPL2, LIN54, LMLN, LPCAT3, LRR1, LRRC24, LRRC3, LRRCC1, LRRN3, LSG1, LSM5, LTV1, LUC7L3, LYN, LYPD6B, LYRM2, LYRM7, LYRM9, MACROH2A1, MACROH2A2, MAD1L1, MAGEF1, MAGI1, MAGI2, MAGOHB, MAGT1, MAK16, MAN1B1, MANF, MAP2K4, MAP3K20, MAP3K5, MAP3K6, MAP4, MAPDA, MAPKAPK5, MARCKS, MARVELD2, MAU2, MBD2, MBTPS2, MCM9, MCMBP, MEA1, MECOM, MECR, MED1, MED11, MED29, MEF2A, MEF2D, MEGF9, MEIS2, MEPCE, MESD, MET, METTL15, METTL23, METTL6, METTL8, MFAP1, MFAP3, MFHAS1, MGAT2, MGME1, MGST2, MIA3, MICAL2, MICAL3, MIPOL1, MIS12, MIS18A, MKKS, MKRN1, MKX, MLH1, MLH3, MLXIP, MMP19, MOBP, MOCS2, MOK, MPDZ, MPHOSPH6, MPHOSPH8, MPP7, MPPED2, MRFAP1L1, MRM2, MRM3, MRPL12, MRPL24, MRPL40, MRPL46, MRPL49, MRPL57, MRPL58, MRPS11, MRPS17, MRPS18A, MRPS23, MRPS31, MRPS33, MRPS7, MRTFB, MRTO4, MSH2, MSMO1, MSRB3, MSX2, MTCL1, MTDH, MTERF4, MTF2, MTG2, MTHFSD, MTMR1, MTMR12, MTNAP1, MTOR, MTPAP, MTR, MTRES1, MTRFR, MTUS1, MYADM, MYC, MYCBP2, MYG1, MYH10, MYL5, MYO5C, NABP2, NAP1L5, NATD1, NAXE, NCAPH2, NCBP1, NCOA1, NCOA6, NDUFAF1, NDUFAF8, NEDD4, NEIL2, NEK6, NF1, NFIX, NFKB1, NFX1, NGLY1, NHLH1, NIF3L1, NIN, NIPAL3, NIT1, NLK, NLN, NLRX1, NMNAT1, NMT1, NMUR1, NOL10, NOL8, NOL9, NOM1, NOP16, NOTCH1, NR4A1, NR4A2, NSD1, NSD2, NSD3, NSL1, NSMCE1, NSRP1, NSUN5, NUB1, NUBP1, NUDT12, NUDT22, NUDT5, NUP214, NUP37, NUP98, NVL, NXPE3, OCM, OGFOD1, OIP5, OR4S1, OR5H1, ORC3, ORC5, OSBPL11, OSBPL2, OSTM1, OXLD1, OXSM, P2RX2, P3H4, PAAF1, PAFAH1B1, PAK1IP1, PALM, PANK1, PAPOLA, PARD6B, PARPBP, PATJ, PBRM1, PCDH1, PCDH7, PCF11, PCK1, PCLO, PCM1, PCMT1, PCNX4, PCOLCE2, PCYOX1L, PDE6D, PDGFRL, PDS5B, PDZRN3, PEF1, PEX11B, PEX3, PGBD5, PGLYRP4, PHACTR2, PHACTR4, PHB1, PHC1, PHC2, PHF20L1, PHTF2, PIBF1, PIGG, PIGM, PIGO, PIGW, PIK3R4, PINX1, PIP4K2A, PITPNA, PKIG, PKNOX1, PKP4, PLCL2, PLEKHA2, PLEKHA5, PLEKHM1, PLGRKT, PLK1, PLPBP, PLPP6, PMM2, PMS1, PNISR, PNO1, POLA2, POLDIP3, POLE3, POLI, POLR1A, POLR1B, POLR2A, POLR2C, POLR2D, POLR3C, POLR3H, POP4, PPARA, PPCDC, PPCS, PPHLN1, PPIF, PPIG, PPIL1, PPIP5K2, PPP1R12A, PPP1R7, PPP1R8, PPP2R1B, PPP2R5E, PPP3CA, PPP3CB, PPP4R3B, PPP6C, PRKACB, PRMT3, PRMT5, PRMT6, PRORP, PROSER1, PRPF39, PRPF4, PRR14L, PRRC2B, PRRC2C, PRRT3, PRUNE1, PSD3, PSMC4, PSMD12, PSMD7, PSMG1, PSMG4, PTBP1, PTEN, PTP4A2, PTPN13, PUDP, PUS1, PUS7, PWWP3B, PXT1, PYCR2, QSER1, R3HCC1, RAB28, RAB6B, RABEP1, RABEPK, RABL2B, RAD18, RAD23B, RAD51C, RALGAPB, RAPGEF1, RAPGEF5, RASAL2, RASGEF1B, RASGRP1, RAVER2, RBBP6, RBM15B, RBM8A, RECK, RELL1, RER1, RERG, RETREG1, REXO2, REXO4, RFX7, RFXAP, RGS2, RHBDD1, RIC8A, RIDA, RIMOC1, RIN1, RMND5B, RNASEH2B, RND3, RNF128, RNF135, RNF141, RNF157, RNF4, RNF43, RNMT, ROCK2, RPA2, RPGRIP1L, RPL31, RPL7L1, RPP25, RPP25L, RPP38, RPP40, RPRD2, RPTOR, RPUSD3, RRAGA, RRAGB, RREB1, RRP1, RRP15, RRP7A, RRS1, RSPRY1, RSRC2, RTF1, RTL3, RTL6, RTL8A, RTL8B, RTN4IP1, RUNDC1, RUNDC3B, RWDD2A, RWDD2B, RXYLT1, RYBP, SACK1H, SACS, SALL2, SAT1, SATB1, SATB2, SAV1, SAYSD1, SBF2, SCAF4, SCAI, SCLT1, SCN2B, SCN5A, SCRN3, SDAD1, SDE2, SDHAF2, SEC24A, SEC62, SEMA6A, SEMA6D, SENP6, SEPHS2, SERPINB6, SETD2, SETDB1, SETMAR, SETX, SF3A3, SF3B3, SFPQ, SFR1, SFRP2, SFTPB, SGMS1, SH3GL3, SHMT1, SHROOM3, SIGMAR1, SIMC1, SIRT3, SIRT5, SKA3, SKAP2, SKI, SLAIN1, SLC16A10, SLC18A1, SLC1A1, SLC1A3, SLC1A5, SLC20A2, SLC22A23, SLC25A11, SLC25A19, SLC25A24, SLC25A46, SLC27A2, SLC2A6, SLC30A6, SLC35B1, SLC35B4, SLC35E1, SLC35F5, SLC35F6, SLC38A1, SLC38A9, SLC45A4, SLC6A6, SLC7A1, SLC9A8, SLF2, SLFN11, SLU7, SMAD1, SMAD2, SMAD6, SMARCA2, SMARCAL1, SMC1A, SMCR8, SMIM12, SMIM19, SMUG1, SNAP23, SNTB2, SNX25, SNX5, SOBP, SON, SOS1, SOWAHC, SOX11, SP3, SPAG9, SPATA20, SPATS2L, SPDL1, SPG11, SPIRE1, SPR, SQLE, SRBD1, SRGAP2, SRI, SRRD, SRSF1, SRXN1, SSH1, SSNA1, SSU72, ST3GAL2, ST3GAL4, ST3GAL6, STAG1, STARD7, STAT2, STC1, STC2, STIM2, STK25, STX4, STYX, STYXL1, SURF2, SVIL, SWI5, SYDE1, SYNCRIP, TAB2, TACC1, TACO1, TADA2B, TAF1B, TAF5L, TAMM41, TASOR, TASOR2, TASP1, TAT, TBC1D14, TBC1D31, TBP, TBX18, TCF19, TCF4, TCHP, TCTN1, TCTN3, TDP1, TDRD7, TET3, TEX264, TFCP2, THADA, THAP11, THAP6, THAP7, THEM4, THNSL1, THOC2, THUMPD3, THYN1, TIGD2, TIMM21, TIMM8A, TJP1, TLCD1, TLE1, TM4SF1, TMEM131, TMEM135, TMEM138, TMEM163, TMEM177, TMEM179B, TMEM185B, TMEM186, TMEM203, TMEM209, TMEM223, TMEM245, TMEM250, TMEM50A, TMEM80, TMLHE, TMPO, TMTC3, TMTC4, TMX2, TMX3, TMX4, TNFRSF19, TNKS, TNRC6B, TNRC6C, TOGARAM1, TOMM40L, TOR1A, TP53I3, TPM1, TPM4, TPRG1L, TPST2, TPTE, TRAF3, TRAK2, TRAPPC10, TRAPPC12, TRHR, TRIM14, TRIM15, TRIM2, TRIM32, TRIM44, TRIM9, TRIOBP, TRIP11, TRIP13, TRIP4, TRMT10C, TRMT13, TRMT1L, TRMT6, TRMT61B, TRNAU1AP, TRUB2, TSC1, TSC22D2, TSEN2, TSFM, TSHZ1, TSLIG1, TSPAN5, TSPYL5, TST, TTBK2, TTC1, TTC27, TTC28, TTC32, TTC39A, TTF2, TTL, TTPAL, TUBB1, TUBGCP3, TUSC2, UBE2F, UBE2G1, UBE2J2, UBE2V2, UBE3B, UBE3C, UBL3, UBL4A, UBN2, UBR1, UGCG, UMPS, UQCC3, URB1, USF3, USP12, USP24, USP28, USP33, USP46, USP47, USP9X, UTP14C, UTP4, VCL, VEGFA, VIRMA, VPS11, VPS13A, VPS13B, VPS13D, VPS25, VPS33A, VPS41, VPS45, VPS53, VPS54, VRK1, WAPL, WASHC3, WASHC5, WBP1L, WDFY3, WDR19, WDR46, WDR59, WDR5B, WDR73, WDR82, XAF1, XPC, YAE1, YTHDC2, ZBTB1, ZBTB2, ZBTB4, ZBTB6, ZC3H4, ZC3HAV1, ZC3HC1, ZCCHC14, ZCCHC17, ZCCHC24, ZCCHC4, ZDHHC11, ZDHHC4, ZFC3H1, ZFHX3, ZFP62, ZFP69, ZFP90, ZFPM1, ZFX, ZHX2, ZKSCAN5, ZMIZ1, ZMYM4, ZMYND11, ZMYND8, ZNF148, ZNF189, ZNF202, ZNF226, ZNF232, ZNF24, ZNF266, ZNF268, ZNF28, ZNF287, ZNF292, ZNF302, ZNF318, ZNF32, ZNF362, ZNF37A, ZNF394, ZNF395, ZNF396, ZNF398, ZNF429, ZNF445, ZNF451, ZNF480, ZNF511, ZNF544, ZNF549, ZNF557, ZNF561, ZNF629, ZNF655, ZNF691, ZNF75D, ZNF761, ZNF764, ZNF770, ZNF879, ZNHIT2, ZNRF2, ZSCAN26, ZUP1, ZXDC, ZYG11B

Column: ao0c05513_si_002.xlsx-Table_S1-Unnamed_10
Caption: ao0c05513_si_002.xlsx
Genes (1290): AARS2, AASDHPPT, ABCE1, ABCF2, ABHD14A, ABHD15, ABHD2, ABL2, ABR, ABRAXAS2, ACAD9, ACADM, ACO1, ACTMAP, ADARB1, ADCY9, ADGRA3, ADGRE5, ADH1A, ADORA2B, ADRM1, AFF3, AGAP1, AGGF1, AGO1, AGPAT5, AGTRAP, AHCTF1, AIMP1, AIMP2, AK2, AKIRIN2, AKNAD1, ALDH4A1, ALG5, ALG8, ALKBH3, ALKBH4, ALS2, AMMECR1, ANGEL2, ANK3, ANKH, ANKIB1, ANKLE2, ANKRA2, ANKRD17, ANKRD28, ANKRD36, ANKRD40, ANKRD49, ANKS1A, ANKS6, ANO5, ANP32A, ANTXR1, ANXA4, AP2M1, AP4E1, AP5M1, APBA2, APOBEC3D, APOLD1, APPBP2, APTX, ARHGAP35, ARL1, ARL16, ARMC8, ARMH3, ARNT2, ARRDC4, ARV1, AS3MT, ASAP1, ASCC3, ASF1A, ASF1B, ASPM, ASRGL1, ATF3, ATF5, ATG2B, ATG4B, ATL3, ATM, ATP10D, ATP6V0A2, ATP6V0D1, ATP6V1C1, ATP7A, ATP8A1, ATP9A, ATPAF1, ATR, AVEN, AVPR1B, B3GALT6, B3GLCT, B4GALNT1, BABAM2, BAG1, BAG5, BAZ1A, BCAS1, BCOR, BCS1L, BECN1, BEND3, BEND7, BEX1, BGN, BLTP3B, BLZF1, BMPR2, BOD1L1, BOLA1, BORCS8, BPNT1, BRCA1, BRCC3, BRD10, BRI3BP, BTBD7, BTRC, C11orf58, C12orf43, C15orf40, C19orf12, C19orf25, C21orf91, C2orf68, C4BPB, C6orf120, C6orf62, CA12, CA8, CAAP1, CACHD1, CACNA2D2, CALM1, CAMSAP2, CAP2, CAPN12, CAV1, CBR1, CBY1, CCDC138, CCDC18, CCDC51, CCDC6, CCDC8, CCDC85B, CCDC88A, CCDC97, CCN2, CD164L2, CD300LF, CD58, CD80, CDC123, CDC16, CDC42BPA, CDC42EP4, CDC45, CDK12, CDK19, CDK4, CDK6, CDKL2, CEMIP2, CEP104, CEP128, CEP192, CEP350, CEP41, CEP63, CEP68, CEP76, CERK, CERT1, CETN3, CFAP119, CFAP300, CFAP65, CHAC2, CHAF1A, CHD6, CHD9, CHLSN, CHMP6, CHTF8, CHTOP, CIAO1, CIAPIN1, CILK1, CIMAP1D, CISD1, CLGN, CLN5, CLP1, CNDP2, CNOT11, CNTNAP2, COA3, COBLL1, COG2, COL9A1, COPS7A, COQ2, COQ5, COQ9, CORO2A, COX18, CPA4, CPD, CPLANE1, CPSF2, CPSF3, CPSF6, CPT2, CREB3L2, CREBBP, CRNKL1, CRTC3, CRYZL1, CSTF3, CTBP2, CTDP1, CTDSP2, CTNS, CTR9, CTSV, CTTNBP2, CUL1, CUL4A, CUTC, CXXC4, CYB561, CYP24A1, CYREN, CYSLTR1, DAG1, DARS2, DCAF10, DCAF16, DCBLD2, DCDC2, DCLRE1A, DCLRE1B, DCP1B, DDHD1, DDX18, DDX28, DDX31, DDX3X, DEDD, DENND10, DENR, DERL1, DET1, DGKE, DHRS12, DHRS7B, DHX32, DHX57, DIDO1, DIP2C, DIPK1A, DISP1, DLK1, DMXL1, DNAAF9, DNAJA1, DNAJA3, DNAJB1, DNAJB12, DNAJB6, DNAJC10, DNAJC11, DNAJC12, DNAJC14, DNAJC19, DNAJC8, DNTTIP2, DOCK5, DOK5, DOLK, DST, DTD2, DTNBP1, DUS2, DUS3L, DUS4L, DUSP28, DYRK2, E2F5, E2F7, E2F8, EBAG9, EBF3, EBNA1BP2, EDEM3, EEF1AKMT1, EFCAB11, EFL1, EHBP1, EID2, EIF2AK4, EIF4ENIF1, EIF4G3, EIF5, EIF5B, ELF1, ELK4, ELP3, ELP6, EMC10, EMC8, EML1, EMP2, ENOX1, ENSA, EP300, EPHA3, ERBIN, ERCC4, ERI2, ERICH1, ERLEC1, ERLIN2, ERVMER34-1, ESCO2, ESF1, ESYT2, ETAA1, ETV1, ETV3, EXO5, EXOC2, EXOC7, EXOSC2, FAABTP, FAAP20, FADD, FAF2, FAHD1, FAHD2B, FAM111B, FAM114A2, FAM120A, FAM120AOS, FAM120B, FAM13B, FAM169A, FAM184A, FAM32A, FAM50B, FAM53A, FAN1, FANCF, FARS2, FARSB, FASTKD2, FAT4, FAXC, FBXL17, FBXL7, FBXO38, FBXO8, FCGR2A, FEM1A, FER1L6, FERRY3, FHIP2A, FHOD3, FIBP, FJX1, FKBP15, FKBP5, FKBP7, FKTN, FLAD1, FLCN, FNIP1, FOXK2, FOXN3, FOXP1, FPR2, FRAT2, FTSJ1, FUT8, FXN, FYCO1, GALE, GALNS, GALNT1, GALNT14, GALNT18, GALNT6, GAPVD1, GATAD2A, GATB, GCHFR, GEMIN5, GEMIN6, GEMIN7, GET3, GGA2, GGCX, GGPS1, GHR, GINS1, GIT2, GJA8, GLI2, GLUL, GLYAT, GNA11, GNA12, GNA13, GNAZ, GNB5, GNE, GNPAT, GNPTAB, GOLGA1, GOLGA5, GON7, GOPC, GORAB, GORASP1, GOSR1, GPATCH4, GPATCH8, GPN1, GPR17, GPR68, GRK7, GRPEL1, GRPEL2, GSE1, GSPT1, GSTCD, GTF2E1, GTF2H1, GTF3C2, GTSE1, GUCY1A1, H1-2, H2AC11, H2AC13, H2BC11, H2BC13, H2BC21, H2BC4, HAUS6, HAUS7, HDDC3, HDLBP, HEATR5A, HERC4, HEXIM2, HFE, HHATL, HIKESHI, HINFP, HIPK1, HIPK2, HIVEP1, HMGA2, HMGCR, HMGCS1, HMOX2, HNRNPAB, HNRNPH2, HNRNPU, HOMER1, HOXA11, HOXB6, HPS3, HPS6, HS2ST1, HS6ST2, HSF2, HSPA13, HSPA14, HSPA4, HSPA5, HTR2A, HTRA2, HYLS1, ICE1, ICE2, ICMT, IFNAR1, IFT22, IFT27, IFT38, IFT43, IFT46, IFT54, IFT74, IFT88, IFTAP, IGFBP5, IGSF3, IKBIP, IMP3, INO80E, INPP4A, INPP5A, INSIG1, INSIG2, INTS14, INTS2, INTS7, INTS9, IP6K2, IPO8, IQCE, IREB2, ISCA2, ITPA, ITPRIPL2, JADE1, JADE2, JAGN1, JOSD1, JPH1, KAT14, KAT6A, KCNAB1, KCNH7, KCNK2, KCTD20, KCTD8, KDSR, KHDC4, KIAA0586, KIAA0930, KIAA1586, KIF11, KIF16B, KIF26A, KIF4A, KIFBP, KLF3, KLHL42, KMT2A, KMT5B, KPNA1, KRI1, KRIT1, KRTAP10-11, L3HYPDH, LACTB2, LAMC1, LAMTOR1, LARP4, LBHD1, LCLAT1, LCMT2, LETM1, LGALS3BP, LHFPL2, LIN54, LMLN, LPCAT3, LRR1, LRRC24, LRRC3, LRRCC1, LRRN3, LSG1, LSM5, LTV1, LUC7L3, LYN, LYPD6B, LYRM2, LYRM7, LYRM9, MACROH2A1, MACROH2A2, MAD1L1, MAGEF1, MAGI2, MAGOHB, MAGT1, MAIP1, MAK16, MAN1B1, MAP2K4, MAP3K20, MAP3K21, MAP3K5, MAP3K6, MAP4, MAPDA, MAPKAPK5, MAU2, MBD2, MBTPS2, MCM9, MCMBP, MEA1, MECOM, MECR, MED1, MED11, MEF2A, MEF2D, MEGF9, MEIS2, MEPCE, MESD, MET, METTL15, METTL21A, METTL23, METTL6, METTL8, MFAP1, MFAP3, MFHAS1, MGAT2, MGME1, MGST2, MIA3, MICAL2, MIPOL1, MIS12, MIS18A, MKKS, MKRN1, MKX, MLH1, MLH3, MLXIP, MMP19, MOBP, MOCS2, MOK, MPDZ, MPHOSPH6, MPHOSPH8, MPP7, MPPED2, MRFAP1L1, MRM2, MRM3, MRPL12, MRPL13, MRPL24, MRPL40, MRPL46, MRPL49, MRPL57, MRPL58, MRPS11, MRPS16, MRPS17, MRPS18A, MRPS18C, MRPS23, MRPS31, MRPS33, MRPS7, MRTO4, MSH2, MSMO1, MSRB3, MSX2, MTCL1, MTERF4, MTF2, MTG2, MTHFSD, MTMR1, MTMR12, MTNAP1, MTOR, MTPAP, MTR, MTRES1, MTRFR, MTUS1, MYADM, MYC, MYCBP2, MYG1, MYH10, MYL5, MYO5C, NABP2, NAP1L5, NAXE, NBPF3, NCAPH2, NCBP1, NCOA1, NCOA6, NDUFAF1, NDUFAF8, NEDD4, NEIL2, NEK6, NF1, NFIX, NFKB1, NFX1, NGLY1, NHLH1, NIF3L1, NIN, NIPAL3, NIT1, NLK, NLN, NLRX1, NMNAT1, NMT1, NMUR1, NOL10, NOL8, NOL9, NOM1, NOP16, NOTCH1, NR4A1, NR4A2, NSD1, NSD2, NSD3, NSF, NSL1, NSMCE1, NSRP1, NTM, NUB1, NUBP1, NUDT12, NUDT22, NUDT5, NUP214, NUP37, NUP98, NVL, NXPE3, OCM, OGFOD1, OIP5, OR4S1, OR5H1, ORC3, ORC5, OSBPL11, OSBPL2, OSTM1, OXLD1, OXSM, P2RX2, PAAF1, PAFAH1B1, PAK1IP1, PALS2, PANK1, PAPOLA, PARD6B, PARPBP, PATJ, PBRM1, PCF11, PCK1, PCLO, PCM1, PCMT1, PCNX4, PCOLCE2, PCYOX1L, PDE6D, PDGFRL, PDS5B, PDZRN3, PEF1, PEX11B, PEX3, PGBD5, PGLYRP4, PGRMC2, PHACTR2, PHACTR4, PHB1, PHC1, PHC2, PHF20L1, PHTF2, PIBF1, PIGG, PIGM, PIGO, PIK3R4, PINX1, PIP4K2A, PITPNA, PKIG, PKNOX1, PKP4, PLCL2, PLEKHA2, PLEKHA5, PLGRKT, PLK1, PLPBP, PLPP6, PMS1, PNISR, PNO1, POLA2, POLDIP3, POLE3, POLI, POLR1A, POLR1B, POLR2A, POLR2C, POLR3C, POLR3H, POP4, PPARA, PPCDC, PPCS, PPHLN1, PPIF, PPIG, PPIL1, PPP1R12A, PPP1R7, PPP1R8, PPP2R5E, PPP3CA, PPP3CB, PPP6C, PRKACB, PRMT3, PRMT5, PRMT6, PROSER1, PRPF39, PRPF4, PRR14L, PRRC2C, PRRT3, PRUNE1, PSD3, PSMC4, PSMD12, PSMD7, PSMG1, PSMG4, PTBP1, PTCD1, PTEN, PTP4A2, PTPN13, PUDP, PUS1, PUS7, PWWP3B, PXT1, PYCR2, QSER1, R3HCC1, RAB28, RAB6B, RABEP1, RABEPK, RABL2B, RAD18, RAD23B, RAD51C, RALGAPB, RAPGEF1, RAPGEF5, RASAL2, RASGEF1B, RASGRP1, RAVER2, RBBP6, RDH14, RECK, RER1, RERG, RETREG1, REXO2, REXO5, RFX7, RFXAP, RGS2, RHBDD1, RIC8A, RIDA, RIMOC1, RMND5B, RNASEH2B, RND3, RNF128, RNF135, RNF141, RNF157, RNF4, RNF43, RNMT, ROCK2, RPA2, RPGRIP1L, RPL31, RPL7L1, RPP25, RPP25L, RPP38, RPP40, RPRD2, RPTOR, RPUSD3, RRAGA, RRAGB, RREB1, RRP1, RRP15, RRP7A, RRS1, RSPRY1, RSRC2, RTF1, RTL3, RTL6, RTL8A, RTL8B, RTN4IP1, RUNDC1, RUNDC3B, RWDD2A, RWDD2B, RXYLT1, RYBP, SACS, SALL2, SAT1, SATB1, SATB2, SAV1, SAYSD1, SBF2, SCAF4, SCAI, SCLT1, SCN2B, SCRN3, SDAD1, SDE2, SDHAF2, SEC24A, SEC62, SEMA6A, SEMA6D, SENP6, SEPHS2, SERPINB6, SETD2, SETDB1, SETMAR, SETX, SF3A3, SFPQ, SFR1, SFRP2, SFTPB, SGMS1, SHMT1, SHROOM3, SIGMAR1, SIMC1, SIRT3, SIRT5, SKA3, SKAP2, SKI, SLAIN1, SLC16A10, SLC18A1, SLC1A1, SLC1A3, SLC1A5, SLC20A2, SLC22A23, SLC25A11, SLC25A19, SLC25A24, SLC25A46, SLC27A2, SLC30A6, SLC35B1, SLC35B4, SLC35F5, SLC35F6, SLC38A9, SLC45A4, SLC6A6, SLC7A1, SLC9A8, SLF2, SLFN11, SLU7, SMAD1, SMAD2, SMAD6, SMARCA2, SMARCAL1, SMC1A, SMIM12, SMIM19, SMUG1, SNAP23, SNX25, SOBP, SON, SOS1, SOWAHC, SOX11, SP3, SPAG9, SPATA20, SPATS2L, SPDL1, SPG11, SPIRE1, SPR, SQLE, SRBD1, SRI, SRRD, SRSF1, SRSF9, SSH1, SSNA1, SSU72, ST3GAL2, ST3GAL4, ST3GAL6, ST7, STAG1, STARD7, STAT2, STC1, STC2, STIM2, STK25, STX4, STYX, SVIL, SWI5, SYDE1, SYNCRIP, TAB2, TACC1, TACO1, TAF1B, TAF5L, TAMM41, TASOR, TASOR2, TASP1, TAT, TBC1D14, TBC1D31, TBX18, TCF4, TCFL5, TCHP, TCTN1, TCTN3, TDP1, TDRD7, TENM3, TEX264, TFCP2, THADA, THAP11, THAP6, THAP7, THEM4, THNSL1, THOC2, THUMPD3, THYN1, TIGD2, TIMM21, TIMM8A, TJP1, TLCD1, TLE1, TMEM131, TMEM138, TMEM163, TMEM177, TMEM179B, TMEM185B, TMEM186, TMEM192, TMEM203, TMEM209, TMEM223, TMEM245, TMEM250, TMEM50A, TMEM80, TMLHE, TMPO, TMTC3, TMTC4, TMX2, TMX3, TMX4, TNFRSF19, TNKS, TNRC6B, TNRC6C, TOGARAM1, TOMM40L, TOR1A, TP53I3, TPM1, TPM4, TPRG1L, TPST2, TRAF3, TRAK2, TRAPPC10, TRAPPC12, TRHR, TRIM14, TRIM2, TRIM32, TRIM44, TRIM9, TRIP11, TRIP13, TRIP4, TRMT10C, TRMT13, TRMT1L, TRMT6, TRMT61B, TRNAU1AP, TRUB2, TSC1, TSC22D2, TSEN2, TSFM, TSHZ1, TSLIG1, TSPAN5, TSPYL5, TST, TSTD2, TTBK2, TTC1, TTC27, TTC28, TTC32, TTC39A, TTF2, TTL, TTPAL, TUBB1, TUBGCP3, TWNK, UBE2F, UBE2G1, UBE2J2, UBE2V2, UBE3B, UBE3C, UBL3, UBL4A, UBN2, UBR1, UGCG, UMPS, UQCC3, URB1, USF3, USP12, USP24, USP28, USP33, USP47, USP9X, UTP14C, VCL, VEGFA, VIRMA, VPS13A, VPS13B, VPS13D, VPS25, VPS33A, VPS41, VPS45, VPS53, VRK1, WAPL, WASHC3, WASHC5, WBP1L, WDFY3, WDR19, WDR59, WDR5B, WDR73, WDR82, XAF1, XPC, YAE1, YTHDC2, ZBTB1, ZBTB2, ZBTB4, ZBTB6, ZC3H4, ZC3HAV1, ZC3HC1, ZCCHC14, ZCCHC17, ZCCHC24, ZCCHC4, ZDHHC4, ZFC3H1, ZFHX3, ZFP62, ZFP69, ZFPM1, ZFX, ZHX2, ZKSCAN5, ZMIZ1, ZMYM4, ZMYND8, ZNF148, ZNF189, ZNF202, ZNF226, ZNF232, ZNF24, ZNF266, ZNF268, ZNF28, ZNF287, ZNF292, ZNF302, ZNF318, ZNF32, ZNF37A, ZNF394, ZNF395, ZNF398, ZNF429, ZNF445, ZNF451, ZNF480, ZNF511, ZNF544, ZNF557, ZNF561, ZNF629, ZNF655, ZNF691, ZNF75D, ZNF761, ZNF764, ZNF770, ZNF879, ZNHIT2, ZNRF2, ZSCAN26, ZUP1, ZXDC, ZYG11B
